Gene lists read by software from the paper's tables and supplementary files (Rummagene). Names were converted to human gene symbols, whatever the organism studied; row order is not kept.

Genes (10): ECD, IL7R, ISG20L2, NR1H3, PSMC6, PSMD1, RORC, S100A9, SEMA3F, TANK
Column: 12920_2021_Article_1081.nxml--Gene_name
Caption: cohort (Fig. 4a–c). 58 genes related to prognostic immune received Lasso Cox analysis, with **1**  The list and coef of the 10-gene signatureRORCIL7RPSMD1ISG20L2ECDNR1H3PSMC6SEMA3FTANKS100A9

Paper: PMC8454156
